Paper: PMC10629329
Source: Rummagene, which extracts columns of genes from supplementary tables. Genes are given as human symbols even where the study used another organism, and not in the table's order.

Column: sj-docx-1-tct-10.1177_15330338231212071.docx-0-id
Caption: sj-docx-1-tct-10.1177_15330338231212071 - Supplemental material for SGMS1-AS1/MicroRNA-106a-5p/CPT2 Axis as a Novel Target for Regulating Lactate Metabolism in Colon Cancer  Click here for additional data file
Genes (34): PUS1, CD46, CPT2, PC, GTPBP3, LDHD, ACADM, ATAD3A, PNPT1, GATA1, SLC16A8, HPDL, CLPB, SLC13A3, IRAK1, SLC4A1, ALDH4A1, KY, KCNN4, HBB, CA5A, FLI1, SLC16A7, PDP1, LDHAL6B, HS6ST2, SLC25A42, MPC1, SPP1, CARS2, MYC, COL4A1, CFH, ACAT1
